Gene lists read by software from the paper's tables and supplementary files (Rummagene). Names were converted to human gene symbols, whatever the organism studied; row order is not kept.

Genes (10): CD40, ICAM1, IL12B, IL23R, IL6, IRF5, PDCD1, TAF5L, TBX21, TCF7
Column: 1471-2350-8-71.nxml--Gene_and_polymorphism
Caption: We genotyped one TAF5L SNP (C744A; rs**3**)  Association analyses in type 1 diabetes familiesTAF5LPDCD1TCF7IL12BIL6TBX21CD40

Genes (7): CD40, IL12B, IL6, PDCD1, TAF5L, TBX21, TCF7
Column: 1471-2350-8-71.nxml--Unnamed_0
Caption: We genotyped one TAF5L SNP (C744A; rs**3**)  Association analyses in type 1 diabetes familiesTAF5LPDCD1TCF7IL12BIL6TBX21CD40

Paper: PMC2217539
